Paper: PMC12087151
Source: Rummagene, which extracts columns of genes from supplementary tables. Genes are given as human symbols even where the study used another organism, and not in the table's order.

Column: 40478_2025_Article_2000.nxml-Table_2-Gene_name
Genes (93): NGFR BCL11B DDC SLC17A7 SYP CAMK2A GAD1 PITX3 CHAT PVALB TFAP2A RELN SLC6A3 ALDH1A2 SAMD3 CALB2 SLC17A6 TSPAN18 EN1 QDPR PPP1R1B NKX2-1 FOXA2 NKX6-1 OLIG2 LEF1 FOXG1 C1QL2 GRIK4 POU3F2 MAP2 FOXP2 LHX2 POU5F1 SYN1 ELAVL2 PCBD1 DBH NTRK1 PHOX2A SST CALB1 RBFOX3 TH AQP4 PROX1 FEZF2 MNX1 LHX6 GAPDH SLC18A3 ISL1 DOCK10 IGSF3 OTX2 VIP ADARB2 PAX3 CCDC85A PRKCD HOXC5 SATB2 RORB TUBB3 TSPAN7 RPL13 NEUROD1 TBR1 CADPS2 MSH6 LAMP5 PHOX2B NECAB1 B3GAT2 NTNG1 SOX1 PDYN POU3F1 SCGN PDGFRA THEMIS SLC32A1 LHX9 SLC1A3 ASCL1 DCX LMX1A NTRK2 EIF4A2 CCK PAX6 CUX1 NANOG

Column: 40478_2025_2000_MOESM4_ESM.xlsx-UpregCIvsResilient_hiPSCneurons-Upregulated_genes_CI_vs_resilient_hiPSC-neurons
Genes (599): CALCOCO1 DRAXIN UBR3 PXK SLCO5A1 HS3ST4 OGFR KIAA1328 CACNA1G ARHGEF7 RBL2 PSD ADGRL1 DRD1 RBM41 EEIG2 RPRML TRIM8 ATP5F1A SNCA PLA2G4C ATXN1 LKAAEAR1 PDYN HIVEP3 FAM149A EEF1AKMT2 YWHAB AGAP2 WNK2 ZNF793 TDG SPEG EPB41L4B MTUS2 NAP1L3 TMCC1 ITGB1BP1 ERCC6L2 CNNM1 RAB3B CRCP KDM1B MAP2K5 DNAH5 VPS36 PLPPR4 OXCT1 TCF25 MYT1L UPF3A NTS SRPK2 SPTB ACTR3B GPR85 ARSG GSTA4 VPS9D1 EIF4A2 RBFOX1 DAGLB SLC16A14 TTC21A ABCB8 VAMP2 ARMH1 NAT16 CCDC57 CTTNBP2 C12orf43 ANP32A LMO3 WIPF3 FSTL4 ZC3H6 GVQW3 CAND2 MICU3 CDH4 LGI1 COL19A1 PHYH SFXN4 CSMD2 ZNF302 ARF3 DLG2 GOLGA8A SLC23A2 DNAJC12 FCHSD2 PIK3R3 NUDCD3 UBA1 MVB12B NR2C2 NELFA MEF2A SYP PKP4 LINC02798 USP46 TNIK NDUFV1 PPP3CA DLK2 PRKCZ BMERB1 NRP2 ATP2B2 TM9SF4 CHL1 STAMBPL1 PTPRT LAMP5 FAM168A TATDN3 ABCA5 NUP93 ATP1A1 NSF FNDC4 SNRNP70 HPCAL4 SLC6A17 CAMKV IGHMBP2 NCDN CDK19 DNAJC18 TTC33 NNT CNTNAP4 ARPP21 RGS9 PRKN PRMT8 CPNE5 PCDH10 EPCAM SRGAP2 SPINK5 ZHX3 ZNF667 RASGEF1A ATP2B3 FEZ1 GALNT13 SEZ6 GIT1 PCSK6 MRPL35 FAT4 LHFPL5 CCNG2 SYT10 VLDLR TOMM20 PEG10 FAT3 SLC38A7 CARMIL1 GABRB2 MTA3 KIF3B CCDC88C MMD2 LRPPRC ZNF467 PLPPR1 THY1 PITPNB IP6K2 NTSR1 ELP3 FAM241A PLCL2 DGKZ ZNF382 POU3F4 SLC43A2 FXYD7 PRRT4 CCSER1 STRIP1 PBX3 ATG14 ANKZF1 ABHD6 PAX6 FRMPD4 PDHA1 EBP CHD5 BTRC INTS10 TBC1D9 SIRPA PKIA SLITRK5 DCDC1 MGAT4C TUBG2 MAPRE3 RASSF7 SAMD14 MACROD2 LETMD1 GDPD5 TSC22D1 NCOA1 OSBPL8 WSCD2 NDUFS1 ZNF529 PDE1C GPR88 AGPAT3 BID BCL11B PAK6 WFDC2 GDAP1L1 NMRAL1 TRAPPC2 RNASEH2B BCL7A PRKCB DBP URGCP GDF11 RELL2 DCLK3 ROGDI CYP4X1 TSPYL1 RAMP1 PTPRA NLGN4X SAMSN1 GRIP2 RPH3A RASGRF1 SLC32A1 IGSF3 TBC1D32 THOC5 SLC6A1 NIPAL3 RIMKLA PDHX RAP1GAP PPP2R5B ZNF512B TET2 PRPF6 DSCAML1 OVCH1 FBXO9 FBXO25 POMGNT1 SRGAP2B RALGAPA2 SUGP2 TSPAN2 CACNG8 LRRFIP1 LMF1 PDGFA SEMA4C ZNF589 BCLAF3 KCNIP2 CACNB4 TGFBRAP1 VDAC1 GAS7 SLC24A2 RASAL2 KCNAB2 MOK CALCR TRAF3 CYP46A1 RSBN1L UBTF MTSS1 RIPOR2 ZFP82 ANKMY2 GRIN2B PLCB2 CSRP2 KCNMA1 SOWAHA GABRA1 NCOA2 SLC8A3 DIRAS1 LRRC36 VPS50 TSPYL2 MN1 B3GAT2 EIF3L ZNF493 SLCO3A1 KCNA4 FGD4 NEK10 CD99L2 SH3RF3 KCNA1 COA7 PRNP ZNF430 ZNF135 AP4M1 PDCD4 ZNF780B SLC6A11 BBOF1 ST6GAL2 NRGN HOOK2 LRRC7 PRRT1 PPFIA2 DOCK3 COL25A1 CALN1 KAT6B AP3M2 FOXP4 NAALAD2 SHD RIMS4 LRP12 C2orf80 IPCEF1 PCSK2 SEC14L1 NAV3 PTPN18 KDM4A RABGAP1 JPH4 PTPRZ1 TMCC2 USE1 BDH1 PTCH2 ETV4 LRATD1 SCRN1 SLC6A7 ETFDH APC EZH1 CELF2 ADAM23 BCL11A SMURF1 RGS7BP PDE8B SH3YL1 BRI3BP PPM1L ADGRB2 PCP4L1 SLA CAMK2B AKAP5 FUT9 BRINP1 YPEL2 NRXN3 DEAF1 NPAS2 KLHL5 SH3KBP1 IGBP1 SARM1 GGT7 TRANK1 PRKCG ROBO2 NBL1 SUSD4 SCRT2 FAAH EEF2 CHM DGKI DOC2B RGS12 CRYM GRM5 GABRA5 FASTKD1 SAMD12 TRAPPC3 TMC2 PNPLA3 MRTFB FAM184B AJAP1 FAM3C ARF5 CACNG3 TLE1 OSBPL6 TASP1 STEAP2 FYRD1 ZNF236 CACNA2D3 NBR1 MAPKAP1 DUSP8 HRH2 HPCA HBQ1 MGRN1 ENC1 FLRT1 NCAN VSTM2B ENSA STOX2 FAXC LRFN5 ABI2 FBXO44 SNX27 AP3B2 GPR22 DNASE1 DAB2IP TMEM177 ABCA10 AP2A1 EGR3 CDH12 CSMD3 CHMP4B CC2D1A LRRC4B CDK5R1 SEMA6D KLHDC1 LY6E RPL7L1 TMEM229B NEURL1 SAFB STRIP2 ACSL6 PCDH11X MT3 ECE2 SCRN3 ADGRL3 KRT222 GABRA4 MMP17 ARHGAP6 ANKRD13C SHISA9 CHD3 DGKG RINL WASF1 C11orf87 ZNF721 PPIL2 CGREF1 ST3GAL5 RYR2 STX6 SERPINI1 ACTL6B TRAPPC6B C3orf70 CDK17 GRAMD1C GPR26 RPP25 LRRC4C FRA10AC1 HOMER2 TRAPPC12 PSMG4 SYN2 SCAI DNAJC16 ZNF84 TDRD9 ATXN7L3B DENND5B NPM2 DCTN5 USP2 PHF24 CAMK2A LMBR1L PTCH1 TMEM91 GTF2F1 ABHD8 ANKS3 ZDHHC23 CNNM2 MTOR NGRN ZNF737 SYNPR GPR107 CAMKK2 KLHL35 PLCXD3 GRM7 BTD NPTN RHOV LRRN2 SLC25A12 EPHA10 CCSAP FOXJ3 NRDE2 SLX4IP TBC1D30 GNG7 PPP2R3A TBL1X WNT7A ABTB3 NKAIN2 SLC25A23 NEIL1 KCNF1 EIPR1 ANKRD26 ARFGAP2 LRP1 UBE2QL1 ZDHHC17 TMEM132B SVOP STXBP6 GEMIN8 ALDH5A1 RBM5 STX1B PTPDC1 CEP68 SLC1A1 ZBTB35 TNRC6A NQO2 IDH3G RAF1 SCN3B TAOK3 RETREG2 GSTO2 PDZD2 SNX32 SYNGAP1 PRKAG2 GNAL RGS2 AACS THRA CDK5RAP3 CA11 LIN7A CPEB3 WNT5B CNIH3 PDE4DIP ZNF649 CDKL5 SLC68A1 ANKRD22 MCTP1 GABBR2 PACSIN1 ING4 SRGAP2C KLHL36 SMAP2 AP2A2 ACOT12 PURG ARHGAP32 USP49

Column: 40478_2025_2000_MOESM4_ESM.xlsx-upregulated_overlap_116genes-Upregulated_overlap
Genes (116): NRXN3 FUT9 CDK17 PCDH10 RELL2 SLC23A2 NAV3 GABRB2 THY1 MMP17 VSTM2B APC FAXC FAM168A SNCA VAMP2 GABRA4 LRRC4B NCDN TMEM132B GABBR2 ARHGAP32 FXYD7 ACTR3B SYNGAP1 CAMK2B UBTF USP46 NCOA1 GRIN2B NEURL1 DCTN5 ATP1A1 RASGRF1 SCN3B OSBPL8 AKAP5 HPCA GPR22 EEF2 CHL1 AJAP1 CDKL5 ADGRL3 ATXN1 ADGRL1 RPH3A SRPK2 SYN2 PKIA SYNPR PEG10 NLGN4X PRNP PCSK2 SIRPA EEIG2 CHD3 PACSIN1 ARHGEF7 WASF1 STOX2 PRKCG LRRC4C STX1B FAT3 KCNAB2 CDK5R1 DUSP8 NUDCD3 SLC6A17 HPCAL4 IPCEF1 PPM1L NKAIN2 TOMM20 ATP2B2 NAP1L3 CCSAP NPTN KCNF1 BRI3BP GABRA1 GIT1 SLC24A2 THRA NSF CACNG3 ENC1 NCAN ACSL6 SHISA9 SEZ6 YWHAB RBFOX1 ANP32A GRM5 CELF2 DLG2 C11orf87 LRP12 AGAP2 SCRN1 ENSA CD99L2 TMCC1 TSC22D1 PLPPR4 GABRA5 ADGRB2 UBE2QL1 BCL11A ABHD8 VDAC1 CHD5 SERPINI1

Column: 40478_2025_2000_MOESM5_ESM.xlsx-UpregCIvsResilient_hiPSCneurons-Downregulated_genes_CI_vs_resilient_hiPSC-neurons
Genes (328): MDK SNX17 SIPA1L2 CMTM6 G6PD PMEPA1 NPC2 KRCC1 HEMK2 MBNL2 RHOA TUBA1C TRPT1 MED30 FOS ATG12 NOAZFP HIPK2 RPN1 STT3A COA4 CXXC5 CD164 PPP2R5C CDKN1C CD151 NUTF2 CTNNAL1 PPP4R2 ITGB1 ECEL1 ALDOA FNTA CANX PARD6G GGPS1 PEMT TMEM178A EPB41L3 NANS ITPRID2 GRIN2A TNPO1 PIGM NCKAP5 EFCAB14 ENDOG GLRX2 SEC11A ZNF576 NIPSNAP3A LSM12 RASSF8 TEAD1 TIPARP POLR2L DYNLT1 TWSG1 TMOD1 RPF2 ANAPC11 TMED2 TMEM14C PRDX4 GABARAP LAPTM4A CDR2L PHACTR2 SOX6 CBLN2 NEFL PDIA4 JUNB ZNF511 CPNE3 SCN9A CLSTN2 WHRN NRP1 PCBD1 MYO1B ROMO1 TLE3 FBXL7 DAD1 GZF1 LRRIQ1 MIDN TMED7 TPST2 RPS27L GCHFR TMEM47 GCH1 ST6GALNAC3 DPP10 CHD7 MRPL20 PTPN21 TMEM150A TMEM45A PSMB1 RNF114 CDO1 CNOT7 PAICS SEC61G FUCA2 GTF3C6 TRMT112 EPCIP IFT57 CETN2 DPY30 DDAH2 CYP27C1 ZBTB10 SRI LDLRAD3 MIMS2 LCA5 KRT18 TBCA SPTSSA NUDT16 SYNGR2 PAWR TMEM248 PTAR1 SIK2 LAPTM4B FBXO7 TCEAL7 RBP1 KCNH8 CAAP1 CDK6 SLC30A5 ANP32E ARF4 ANKRD9 OSTC DERL2 CEP112 SEPTIN9 VASP TXN NUDT15 GNAI3 FLRT2 STAT3 CECR2 CPEB2 ENO1 SWAP70 CNTNAP3B TES PRSS23 SAP30 GOLIM4 PHF10 CBR1 TMSB4X DST ZNF787 GPR137B CEMIP2 C14orf119 LIFR SVIP BCL2 UHMK1 TMEFF2 RPS6KA3 ANO5 KLHDC8B PROS1 HSPE1 PON2 MPP7 MEX3D PIGT NFE2L2 UNC5C TMEM38B IRAK1 SLC6A15 EDIL3 TPPP3 ELAVL2 RHOC PGM3 VAMP3 OXNAD1 LDHA PLD5 PERP LIMK1 ALYREF SZRD1 RPRM UGDH HIVEP1 TCEAL8 SH3BGRL2 CDH2 EPS8L1 LPP XBP1 JPT2 CSTB GLYATL2 CD63 RAD23B DHRS7 S100A6 STK33 EPB41L4A SPECC1 SYT17 CERS2 MANF MED4 TRAM1 MTHFD2 SAMD4A MRPL51 BCOR KCTD20 MMP15 SP1 RPL12 ORMDL2 SUSD6 OLFM3 FKBP7 CERK C1GALT1C1 CAPN2 DGKB TMEM126B HEATR5A SGK1 PRTG CLDND1 SRM HS3ST5 ID2 GBE1 MYL6 UBE2E2 C1orf198 LYPLA1 MAN2A1 BCL6 G3BP1 MAPK1IP1L SMCO4 ANKRD6 RASD1 ARL4A KDELR2 ITGB8 COMMD10 FNDC3B NES TMEM64 GABRQ LANCL3 SNCG STARD4 P4HA2 RAB31 LZTS2 DGKH ADPGK MCC MYL12A GNAS OST4 PCDH9 FAT1 GAREM1 DIAPH2 FGF2 OSTF1 DRC8 SEMA6A SNX18 MPDZ BAZ1A LPCAT2 VIM GXYLT1 ICMT RBIS PNP HSP90AA1 G6PC3 KCNT2 MAPKAPK2 CLIC1 COPG1 PITPNC1 SEC24D MOSPD2 BRINP3 YES1 MSN STK38L SS18 CITED4 LSM2 KPNA2 IKBIP MAPRE1 CAPNS1 RHOBTB1 RAB32 ATP6V0E1 MEA1 ALDH1B1 IGDCC4 CBFB LGALS3BP TP53I3 ZDHHC2 C12orf75

Column: 40478_2025_2000_MOESM5_ESM.xlsx-downregulated_overlap_14genes-Downregulated_overlap
Genes (14): LDHA UHMK1 ARL4A ALDOA PHACTR2 SPECC1 ENO1 RPRM RASD1 CAPNS1 GNAS SNCG CTNNAL1 TMEM178A
